Paper: PMC9090705
Source: Rummagene, which extracts columns of genes from supplementary tables. Genes are given as human symbols even where the study used another organism, and not in the table's order.

Column: 10014_2021_Article_423.nxml--First_tumor; 10014_2021_Article_423.nxml--Unnamed_4; 10014_2021_Article_423.nxml--Unnamed_8
Caption: Illumina Gene Panel showed an identical gene alteration profile in all three tumors (Table **2**)  Detected gen alterationsGeneALKDDR2c.89-10986delTEGFRERBB3FGFR3FGFR4IDH1KITc.67 + 4953dupAKRAS49% (3521) [49% (1762)/49% (1759)]PDGFRAPIK3CARET
Genes (12): PIK3CA, FGFR4, IDH1, DDR2, ERBB3, KRAS, PDGFRA, ALK, FGFR3, KIT, EGFR, RET
